Paper: PMC7557227
Source: Rummagene, which extracts columns of genes from supplementary tables. Genes are given as human symbols even where the study used another organism, and not in the table's order.

Column: ao0c02467.nxml--Unnamed_0
Caption: 10 μM, compound 5 is a selective inhibitor of PARP3 relative to PARP16 and **Table 5**  Inhibition of a Panel of PARP Isoforms and Tankyrases by Latonduine A (1), 5, and 6 at 10 μMaPARPPARP1PARP2PARP3PARP4PARP5TAN1TAN2
Genes (5): PARP1 PARP3 PARP2 PARP4 NOTCH1
